Paper: PMC10028131
Gene lists read by software from the paper's tables and supplementary files (Rummagene). Names were converted to human gene symbols, whatever the organism studied; row order is not kept.

Column: fonc-13-1119744.nxml--Gene
Caption: (14, 70%) subgroups. The specific mutational information of 6 MRD-positive patients is listed in **Table 2**  The specific mutational information of six MRD-positive HCC patientsCREBBPEZH2TP53NF1GLI3APCTERT
Genes (7): APC, CREBBP, EZH2, GLI3, NF1, TERT, TP53
